Paper: PMC8059806 (part 17 of 52)
Gene lists read by software from the paper's tables and supplementary files (Rummagene). Names were converted to human gene symbols, whatever the organism studied; row order is not kept.

Column: pone.0249406.s001.xlsx-1434-5p-Unnamed_1
Genes (1539): AARSD1, AASS, ABCA4, ABCC5, ABCD4, ABCE1, ABCF3, ABCG4, ABI1, ABITRAM, ABT1, ACADM, ACE2, ACKR3, ACOT13, ACVR2A, ADAMTS1, ADAMTS2, ADAMTSL3, ADCY6, ADCY7, ADCYAP1, ADCYAP1R1, ADGRL4, ADHFE1, ADK, ADORA2B, ADPGK, AFTPH, AGFG1, AGGF1, AGK, AGL, AGPAT5, AGR2, AGT, AHCTF1, AHCYL1, AHSA1, AIFM1, AKAP10, AKAP9, AKIRIN1, ALAS1, ALDH1A1, ALDH1A2, ALDH7A1, ALG6, ALKBH1, ALYREF, AMD1, AMMECR1, ANGEL2, ANGPTL2, ANKH, ANKRA2, ANKRD22, ANKRD37, ANKRD40, ANKRD49, ANOS1, ANXA11, ANXA5, AP1G1, AP1S3, AP3D1, AP5M1, APC, APLF, APOL1, APOL3, APP, APPBP2, AQP1, AQP3, AQP4, ARAF, ARFIP1, ARG1, ARHGAP12, ARHGAP35, ARHGEF4, ARL4D, ARL6, ARL6IP6, ARMC1, ARMC10, ARRDC3, ART1, ASB11, ASB16, ASB3, ASB8, ASPN, ATAD1, ATF7, ATG12, ATG14, ATL1, ATP13A2, ATP1A2, ATP1B3, ATP1B4, ATP2A2, ATP2A3, ATP6V0A4, ATP6V1B1, ATP9B, ATXN7L1, ATXN7L3, ATXN7L3B, AVIL, AXIN2, B4GALT1, B4GALT6, BAG2, BANF1, BAZ1B, BBOX1, BCAR3, BCAS1, BCKDHB, BCL10, BCOR, BDH2, BDNF, BEST1, BHMT, BIN2, BLTP3B, BLZF1, BMP2, BMPER, BOD1L1, BORCS7, BRAF, BRD9, BRWD1, BTBD8, BTC, BTG1, BTG3, BUB1B, C1GALT1, C1orf216, C9, CA13, CA8, CACNG2, CACNG3, CALB1, CALCRL, CALD1, CALHM4, CALU, CAMK2N1, CAMLG, CAMTA1, CANX, CAPN5, CAPRIN1, CARMIL1, CARTPT, CASKIN2, CASP9, CASZ1, CAT, CAVIN4, CBFA2T2, CBFB, CCDC127, CCDC183, CCDC32, CCDC85C, CCDC88C, CCDC90B, CCDC93, CCL11, CCL8, CCN2, CCNB1IP1, CCND3, CCNG2, CCNI, CCNT2, CCT3, CD14, CD300LG, CD46, CD47, CD5, CD79A, CD83, CD86, CDC123, CDC23, CDC27, CDC42BPA, CDC7, CDCA7, CDH10, CDH11, CDH2, CDK20, CDKN1B, CDKN1C, CDKN2AIP, CDKN2B, CDKN2C, CDS2, CEBPZ, CENPC, CENPE, CENPI, CENPK, CENPW, CEP135, CEP192, CEP20, CEP63, CERT1, CFAP61, CFAP97D1, CFL2, CFTR, CGGBP1, CGN, CGRRF1, CHCHD3, CHD1, CHMP3, CHMP4C, CHRM4, CHRNA1, CHUK, CHURC1, CIAO1, CISH, CLDN12, CLIP1, CMPK1, CMTM6, CNBP, CNEP1R1, CNGA1, CNIH1, CNKSR3, CNOT6, CNPY4, CNRIP1, CNTNAP5, COL11A1, COL8A1, COLEC12, COMMD2, COPB1, COPS2, COPS4, COQ10B, COX11, COX19, COX8A, CPE, CPEB3, CPEB4, CPM, CPNE8, CPOX, CPPED1, CPQ, CPTP, CREBBP, CREBL2, CREBZF, CRISP3, CRK, CRLS1, CRTAM, CS, CSE1L, CSF3, CSNK1D, CSTF1, CSTF2, CTH, CTSC, CTSK, CUX2, CWC25, CX3CR1, CXCL6, CXCL8, CXCR3, CXCR6, CYP27B1, CYP4B1, CYP4V2, DAAM1, DAB2, DAP3, DARS2, DAZAP2, DAZL, DBF4, DBNDD1, DCAF12, DCAF4, DCDC2, DCLK1, DCP1A, DCPS, DCXR, DDAH1, DDIT4, DDIT4L, DDX3X, DDX3Y, DDX50, DDX6, DEK, DENND2B, DENND2C, DGAT2, DGKB, DHX30, DHX9, DIAPH2, DIAPH3, DIP2B, DIP2C, DKK1, DKK2, DKK3, DLD, DLX1, DLX3, DLX5, DMAC2L, DMD, DMRT2, DNAH12, DNAI3, DNAJA1, DNAJB14, DNAJC14, DNAJC18, DNAJC24, DNAJC27, DNAJC5, DOCK7, DPH5, DPP3, DPYD, DPYS, DR1, DRAM2, DSC1, DSCC1, DSG1, DSG2, DUSP12, DUSP18, DUSP19, DUSP3, DYNC2I1, DYNC2LI1, DYNLT1, DYNLT3, E2F6, EAF2, EBAG9, ECT2, EDEM2, EDNRA, EFNA3, EGLN3, EIF1B, EIF3J, EIF4E, EIF4EBP3, ELAPOR2, ELAVL4, ELF3, ELF5, ELL3, ELMO2, ELMOD2, ELP2, EME1, EMILIN2, EMX2, ENDOD1, ENO1, ENPP4, ENSA, EPB41L3, EPB41L5, EPHX3, EPO, ERAP2, ERCC6L2, ERLIN2, ERO1B, ESCO2, ESD, ESF1, ESYT3, EXOC6, EXOSC7, F11R, F13A1, F2R, F8, F9, FAIM, FAM120B, FAM124B, FAM135B, FAM13C, FAM151B, FAM167A, FAM177A1, FAM216B, FAM32A, FAM3C, FAR2, FASLG, FBF1, FBLN1, FBLN5, FBN1, FBXL17, FBXO25, FBXO3, FBXO47, FBXO8, FBXW2, FCGRT, FCHO2, FERMT1, FERMT2, FEZF2, FGB, FGD4, FGD6, FGF13, FGF2, FGF9, FHIP2A, FIBIN, FKBP14, FKBP1B, FKBP5, FKBP7, FKRP, FLRT3, FMNL3, FMO3, FMO5, FNDC3A, FOLH1, FOS, FRMD4B, FSHB, FTO, FUBP3, FYTTD1, FZD1, GAB1, GABRA4, GABRE, GART, GATD3, GATM, GBE1, GBP4, GCA, GCK, GDAP1, GDI2, GDPD2, GEM, GFI1, GGA2, GGCT, GIGYF2, GIMAP7, GIN1, GJA1, GLB1, GLO1, GLOD4, GLUD1, GLUL, GNAI1, GNB5, GNG4, GNG7, GNGT1, GOLGA4, GOLGA7, GOLM2, GOLPH3, GORAB, GOT2, GPATCH2, GPATCH4, GPC4, GPD2, GPI, GPNMB, GPR183, GPR52, GPX5, GRAMD1B, GRAP2, GRB14, GRIA2, GRPEL2, GSKIP, GTF2A1, GTF2H3, GTF3C1, GTPBP2, GTSE1, GUCY2C, GUCY2D, GYPA, GYPB, H1-3, H2BC21, H2BC3, HABP2, HACD4, HACE1, HADH, HAL, HAPLN1, HAUS2, HBEGF, HCFC2, HCLS1, HDDC3, HEBP2, HERPUD2, HEY1, HEY2, HINT3, HIPK3, HLCS, HLTF, HMG20A, HMGCS1, HMGN4, HNF4G, HNRNPK, HNRNPL, HNRNPLL, HNRNPR, HNRNPU, HOMER1, HOXA4, HOXA9, HOXB3, HOXB4, HOXD10, HP1BP3, HPN, HPRT1, HS3ST5, HSD17B3, HSD17B7, HSDL1, HSPA12B, HSPA13, HSPB6, HSPD1, HSPE1, HTR5A, HYAL2, HYKK, IFNGR1, IGFBP3, IGFBP4, IGFBP5, IGFBPL1, IKBKB, IKZF5, IL11RA, IL17F, IL1RAP, IL2RA, IL37, IMP3, IMPA1, INTS3, INTS4, IPMK, IRAK4, IRF1, ISM1, ITFG1, ITGA4, ITGBL1, ITM2B, ITPR1, JAK1, JAKMIP1, JAM3, JAML, JAZF1, JOSD1, KANK4, KBTBD2, KCNJ2, KCNK1, KCNK2, KCNMB4, KCTD4, KCTD6, KDM1B, KHDRBS1, KHDRBS3, KIF18B, KLF1, KLF10, KLF5, KLHL20, KLHL31, KLHL41, KLHL7, KLHL8, KLK10, KLK6, KLRD1, KNOP1, KRT20, KRT75, KRT85, KRTAP11-1, KRTAP13-1, KTN1, L3MBTL3, LALBA, LAMP2, LAMTOR1, LAMTOR3, LAMTOR5, LANCL1, LARS1, LAT2, LCORL, LDHB, LDLR, LENG8, LEPROT, LETMD1, LHFPL2, LIF, LIG4, LIN52, LIPA, LIX1, LIX1L, LLGL1, LMAN1, LMAN1L, LMBR1, LMO4, LNP1, LONRF3, LPAR1, LPAR5, LPCAT2, LPL, LPP, LRRC10, LRRC71, LRRC8D, LRRN4CL, LSM5, LSP1, LTN1, LUC7L3, LY6G6C, LYAR, LYPD1, LYPD2, LYPLAL1, LZTFL1, LZTS3, MAGEA11, MAGEB16, MAGEF1, MAL2, MANBA, MAP1LC3B, MAP3K8, MAPK8, MAPK9, MARCHF3, MARCHF7, MARK1, MASP1, MAT2A, MATCAP2, MATR3, MBD5, MBL2, MCEMP1, MCL1, MCOLN2, MDFIC, MDM2, MEA1, MECOM, MED1, MED20, MED31, MED4, MEF2A, MEGF10, MEIG1, MEIS2, MERTK, MEST, METAP1, METTL1, METTL14, METTL9, MFSD2A, MGRN1, MIA3, MINAR2, MIP, MIPOL1, MIS12, MIS18A, MMADHC, MMP16, MNAT1, MOB4, MON1B, MPP7, MPZL1, MRAS, MREG, MRPL14, MRPL3, MRPL53, MRPL9, MRPS10, MRPS27, MRS2, MSANTD4, MSH2, MSR1, MSRA, MSTN, MTARC2, MTCH2, MTCP1, MTDH, MTF2, MTFR1, MTFR1L, MTHFD1, MTHFS, MTMR6, MTX2, MUC20, MXD1, MYCBP2, MYLK2, MYO10, MYO19, MYO6, MYOM1, MZT1, N4BP2L1, NAA15, NAA60, NABP1, NACC1, NAIP, NANP, NAPA, NAPB, NARS1, NAT1, NBEA, NBN, NCALD, NCAPG2, NCAPH, NCBP1, NCK1, NCOA7, NCOR1, NDFIP2, NDRG1, NDRG4, NDUFAF4, NDUFAF6, NDUFS1, NDUFS2, NDUFV3, NECAP1, NECTIN4, NEDD4L, NEDD9, NEK1, NEK2, NEK9, NEUROD1, NFATC3, NFE2L1, NFKB1, NGLY1, NIFK, NKAPL, NKD1, NKIRAS1, NKRF, NKX2-2, NKX2-3, NLRP3, NME1, NOCT, NOL10, NOL4, NOL8, NPEPPS, NPY1R, NQO2, NR1H4, NRBP2, NRIP3, NRROS, NRSN1, NSG2, NSL1, NSMCE4A, NSUN6, NTF3, NTN4, NUDCD1, NUDT4, NUDT6, NUDT9, NUFIP1, NUP210, NUP43, NUSAP1, NXNL2, NXT2, OAS2, OAT, OAZ2, OCIAD1, ODF1, OLA1, OLFM1, OLFML1, OLFML3, OLR1, OMA1, OOSP1, OPCML, OR12D2, ORC1, ORC2, ORMDL1, ORMDL3, OSBPL7, OSTM1, OXCT1, OXNAD1, P2RY12, P2RY13, P2RY14, P2RY6, PAIP2, PALM2AKAP2, PAQR3, PAQR6, PAQR8, PARD6G, PARP4, PAXBP1, PBK, PCDH18, PCDHA13, PCDHGC3, PCMTD1, PCMTD2, PCNA, PDCD1, PDCD6, PDGFB, PDGFRA, PDGFRL, PDK4, PDLIM3, PDLIM5, PDRG1, PDSS1, PEBP1, PECAM1, PELI1, PELO, PERP, PEX14, PEX7, PFKFB2, PGAP2, PGAP3, PGRMC2, PGS1, PHACTR1, PHACTR4, PHF2, PHF3, PI4KB, PID1, PIGN, PIK3C3, PINLYP, PIP5K1C, PIPOX, PITPNB, PKD2, PLA2G12A, PLA2G2A, PLAAT1, PLCB4, PLCXD3, PLD5, PLEK2, PLEKHH1, PLET1, PLIN2, PLK4, PLOD2, PLS3, PLSCR4, PNKD, PNMA2, PNMA8A, PNO1, PNRC1, PNRC2, POC1B, POGLUT1, POLR2K, POLR3B, POMP, PON3, POP7, POR, PPARGC1A, PPHLN1, PPIL4, PPIP5K2, PPM1K, PPP1R14C, PPP1R18, PPP1R3C, PPP1R8, PPP2R3C, PPP2R5A, PPP2R5C, PPP6C, PPP6R3, PPT1, PRDM1, PRDM8, PRDX3, PRELID2, PRICKLE1, PRKAA1, PRKACB, PRKAG1, PRKAR2B, PRKRA, PRMT3, PRNP, PRPF38A, PRPF4, PRSS12, PRSS23, PRUNE1, PRUNE2, PSMA1, PSMA2, PSMA3, PSMD1, PSMD11, PSME4, PTAFR, PTBP1, PTGER2, PTGER4, PTGES3, PTGS2, PTHLH, PTPN12, PTPRZ1, PUM1, PUS1, PUS7L, PWP2, PXDC1, QTMAN, RAB11FIP2, RAB18, RAB19, RAB22A, RAB2B, RAB35, RAB3GAP1, RAB5C, RAB8B, RABEP1, RABGAP1L, RABGEF1, RAD1, RAD51B, RAD9B, RALGAPA1, RALGAPB, RANBP10, RAP1B, RAP2B, RAP2C, RAPGEF2, RAPGEF4, RASSF5, RB1, RB1CC1, RBBP9, RBM11, RBM28, RBM43, RCAN1, RCBTB1, RCC2, RCL1, RCVRN, RDH12, RDX, REEP5, RERG, REV1, RGS13, RGS20, RGS5, RGS7BP, RHOBTB1, RHOJ, RHOQ, RHOU, RIC3, RILPL1, RILPL2, RIMS2, RIPK4, RLIM, RMND1, RND3, RNF10, RNF111, RNF128, RNF13, RNF14, RNF144B, RNF145, RNF149, RNF168, RNF214, RNF216, RNF220, RNF34, RNF38, RNF4, RNF44, RNPC3, RNPS1, ROPN1, RORB, RPL26L1, RPRD1A, RRP15, RSAD2, RSRC1, RSU1, RUBCNL, RUMY1, RUSC1, RYR1, S1PR2, S1PR3, SACK1D, SACM1L, SAMD13, SAP18, SAP30, SARNP, SAV1, SBDS, SCAF11, SCARA5, SCARB2, SCD5, SCEL, SCN2A, SCN4B, SCO1, SCOC, SCRG1, SCYL1, SDAD1, SDCBP, SDHAF2, SEC24C, SEH1L, SELENOT, SELP, SEMA6D, SENP5, SENP6, SEPTIN12, SERPINB4, SERPINB9, SETD6, SETMAR, SEZ6, SF1, SFRP1, SFRP2, SGCB, SGCD, SGK3, SGPP1, SH2B1, SH2D4A, SH3BGR, SH3BGRL, SH3BP4, SH3GL1, SHD, SHE, SHQ1, SHTN1, SIAH1, SIDT2, SIGMAR1, SIRPA, SIRT1, SKA1, SKAP2, SKOR2, SLA, SLAMF6, SLC10A4, SLC12A3, SLC12A5, SLC13A2, SLC14A1, SLC17A1, SLC17A5, SLC17A6, SLC18A2, SLC1A1, SLC1A4, SLC22A16, SLC22A3, SLC25A17, SLC25A30, SLC25A33, SLC25A34, SLC25A35, SLC25A38, SLC25A51, SLC26A11, SLC26A4, SLC2A2, SLC30A4, SLC30A7, SLC31A1, SLC33A1, SLC35A1, SLC35A3, SLC35A5, SLC35B2, SLC35E3, SLC3A1, SLC49A4, SLC4A7, SLC6A1, SLC6A14, SLC71A2, SLC7A8, SLC9A1, SLC9A9, SLCO1A2, SLCO2B1, SLMAP, SMAD1, SMAD4, SMAD5, SMAD9, SMARCAD1, SMC6, SMOC1, SNAI2, SNAP25, SNAPC1, SNRPE, SNRPF, SNU13, SNX14, SNX16, SNX20, SOCS2, SOCS4, SOD1, SORBS2, SORL1, SOSTDC1, SOX10, SP7, SPART, SPIN1, SPOP, SPP1, SPRY1, SPRY2, SPRYD4, SPTAN1, SQLE, SQOR, SRD5A1, SRFBP1, SRP72, SRPRB, SRSF10, SRSF2, SRSF3, SS18, ST3GAL6, ST6GALNAC5, STAMBP, STAP1, STAT1, STAT2, STAT3, STIM1, STING1, STK26, STK38L, STMN4, STOML2, STON1, STX4, STXBP3, STYK1, SUCLG2, SULF2, SUMF1, SUMO2, SUPT7L, SV2A, SV2B, SVIL, SVOPL, SYCP3, SYDE2, SYF2, SYNJ2BP, SYNPR, SYTL2, TAB2, TACC2, TAF13, TAF1B, TAF8, TAF9, TAPBP, TARDBP, TAT, TATDN1, TAX1BP1, TBC1D19, TBCB, TBCE, TBK1, TBL1XR1, TBX18, TCAF1, TCF3, TCF7, TCHP, TCP11L2, TDG, TDO2, TDP1, TECRL, TEK, TERF1, TEX261, TFCP2, TFDP1, TFE3, TGDS, TGFBR2, THAP2, THAP5, THBD, THEMIS, THG1L, THRSP, TIA1, TIGAR, TIMM21, TIMM9, TJP2, TKTL2, TLCD5, TLK2, TLNRD1, TLR4, TM2D2, TM4SF1, TM4SF4, TM9SF3, TMCO1, TMCO6, TMEFF2, TMEM106A, TMEM125, TMEM140, TMEM14C, TMEM182, TMEM214, TMEM215, TMEM220, TMEM231, TMEM237, TMEM25, TMEM35A, TMEM41A, TMEM43, TMEM59L, TMEM65, TMEM68, TMEM81, TMPO, TMPRSS15, TNP1, TNS4, TOB2, TOMM20, TOP2B, TOX, TOX2, TP63, TPK1, TPST1, TPT1, TRA2A, TRA2B, TRAF3IP2, TRAPPC2L, TRAPPC3, TRAPPC6B, TRIB2, TRIM2, TRIM44, TRMT10A, TRMT11, TRMT13, TSEN2, TSPAN12, TSPAN13, TSPAN7, TSPYL4, TTC14, TTC16, TTC21B, TTC3, TTLL11, TTYH2, TUBA1B, TUBB3, TUBG1, TVP23B, TXN2, TXNDC15, TXNL4B, TXNRD1, TYK2, UBA5, UBA6, UBAP2L, UBE2A, UBE2D1, UBE2E2, UBE2G1, UBE2V2, UBE2W, UBE2Z, UBE3A, UBR5, UGCG, UGDH, UGT8, UHRF1, ULK2, UNC13D, UNC45B, UPF3A, UPK3B, UQCC2, UQCRFS1, URI1, USH2A, USP12, USP21, USP30, USP33, USP46, USP47, USP53, USP6NL, UTP15, UTP23, UTP25, VAC14, VAMP1, VAMP3, VAPA, VAPB, VAT1L, VEZF1, VLDLR, VMA21, VMA22, VPS13D, VPS26A, VPS26C, VPS37A, VPS45, VPS4B, VSTM2L, VTA1, VTI1A, WARS1, WASF1, WASF2, WASHC3, WASL, WDHD1, WDR36, WDR43, WHAMM, WIF1, WIPF1, WIPF3, WNK4, WNT2, WRN, WSB1, WWP2, XBP1, XKR8, XPO1, XPO7, XRCC4, YAE1, YAF2, YARS2, YEATS4, YES1, YIPF7, YPEL5, YTHDF3, ZBTB1, ZBTB21, ZBTB7B, ZC2HC1B, ZC3H10, ZC3H18, ZCCHC24, ZDHHC13, ZDHHC17, ZFAND2B, ZFAND4, ZFAND5, ZFC3H1, ZFP2, ZFP36, ZFP36L1, ZFX, ZHX1, ZMAT2, ZMAT4, ZMYND8, ZNF135, ZNF148, ZNF177, ZNF180, ZNF181, ZNF189, ZNF215, ZNF266, ZNF286A, ZNF292, ZNF3, ZNF304, ZNF317, ZNF341, ZNF367, ZNF382, ZNF383, ZNF420, ZNF423, ZNF521, ZNF527, ZNF566, ZNF570, ZNF583, ZNF644, ZNF667, ZNF706, ZNF75A, ZSWIM7, ZWILCH, ZYG11B

Column: pone.0249406.s001.xlsx-1434-5p-Unnamed_2
Genes (437): AARS1, ABCC5, ABITRAM, ABR, ACBD3, ACSL1, AFMID, AGGF1, AGPAT4, AKAP1, AKIRIN2, ALG11, AMN1, ANGPTL2, ANK3, ANKH, ANKIB1, ANKRD10, AP2S1, AP3D1, APBA2, APTX, ARHGAP1, ARHGAP18, ARPP21, ASAP1, ATAT1, ATF7, ATG9A, ATP6V1A, B4GALT4, BAG2, BAIAP2L1, BCL2L2, BEST1, BLCAP, BNIP2, BRI3, BTC, BZW2, C15orf61, C1GALT1C1, CADPS2, CANX, CASP3, CBR4, CBX6, CCDC69, CCDC85C, CCNI, CCNL2, CD164, CD33, CD46, CDC42BPB, CDK7, CEBPG, CELF3, CEND1, CENPI, CFAP97, CHKA, CHMP4B, CHMP5, CHMP7, CLDN7, CLIP1, CLPTM1L, CMC1, CMTM4, CNBP, CNKSR3, CNOT8, COBL, COL11A1, COL4A1, COLEC12, COX5A, CREBBP, CRIPTO, CWC25, CXCL12, CYP2S1, CYP2U1, CYP4V2, CYP8B1, DBNL, DCPS, DCTN4, DDIT3, DDIT4, DDX6, DHFR, DHX29, DIAPH3, DIPK1C, DMTN, DNAAF11, DNAJC24, DNAJC30, DNAJC5G, DPYSL5, DSN1, DTX3, EBI3, ECSIT, EDNRA, ENC1, ENKUR, EOGT, EPAS1, EPC2, EPHB1, ERCC6L2, ERG, ERP27, ESRP1, EVC2, F13A1, FAM135B, FAM167A, FAM32A, FARP1, FBH1, FBRS, FBXO44, FEZ1, FGFR2, FKBP5, FOXA3, FRMD6, GAB1, GABBR1, GABRB3, GAD2, GAN, GATA4, GDAP1, GHITM, GID8, GINS4, GIT2, GLMN, GLS2, GNPAT, GNPTG, GOLGA7, GORAB, GOSR2, GRIA2, GRID1, GTPBP2, HAUS7, HEYL, HMBOX1, HOXA5, HOXD10, HPCAL1, HPCAL4, HTT, IFNGR1, IFT54, ILKAP, IMP4, IMPACT, INA, INSIG1, IPO5, ITFG1, KANK4, KAT7, KCNE4, KCTD5, KCTD7, KIAA2013, KIF3C, KLF5, KLF8, KLHL2, KRT36, L3MBTL3, LAMP2, LAPTM4B, LCORL, LMO3, LNP1, LPAR1, LPXN, LRPAP1, LRRC3, LSM12, LXN, LY6E, LYPD1, LYRM4, MAGEF1, MANSC1, MAP3K7, MAPK8, MARCHF8, MAT2A, MBD2, MCAM, MCCC2, MED9, MEST, METTL14, MGST2, MIA3, MIER2, MMP20, MOB1A, MOCS3, MORF4L1, MOSPD1, MPP2, MRPL55, MTMR2, MTUS2, MXD1, MYBPC3, MYL2, N4BP2L1, NAB2, NAPB, NCAN, NCF1, NDEL1, NDN, NDST3, NDUFA12, NFE2L1, NLGN2, NLGN3, NPHP4, NQO2, NR4A1, NSDHL, NUDT7, OAZ1, OGDHL, OLFML2B, OTUD4, PACSIN2, PALS1, PAMR1, PARD6G, PARN, PATL1, PBLD, PDCL, PDE4B, PDLIM4, PDZD9, PEX14, PFDN5, PFKM, PGAP2, PGF, PGRMC1, PGS1, PHF2, PHF20, PID1, PIDD1, PIGN, PIGR, PLCG2, PLD5, PLEKHG3, PLSCR3, PNPT1, POLE3, POLR2F, PPARGC1A, PPP1CC, PPP1R14C, PPP1R3C, PPP6R3, PRDM6, PRELID1, PSMC1, PSMG1, PTPA, PTPN14, PTPN5, PTPN9, PTPRK, PTPRN, QRSL1, QSOX1, RAB27B, RAB2A, RAB7B, RADIL, RALY, RAP2A, RASA2, RB1, RBM5, RCBTB2, REC8, RECQL, REEP2, RFK, RIOK3, RNF185, RNF19A, RNF34, RPAP3, RPH3A, RPP14, RPS26, RPTOR, RPUSD3, RRAS2, RRM2, RSAD2, RTN2, SAP30, SARAF, SBF1, SC5D, SCAMP2, SCNN1G, SCO1, SCRN1, SDHB, SECTM1, SEH1L, SEMA4F, SEMA4G, SFRP1, SFTPA1, SHD, SIK2, SINHCAF, SKA3, SLC11A2, SLC12A5, SLC13A2, SLC1A1, SLC25A38, SLC2A11, SLC34A1, SLC35F5, SLC37A2, SLC39A9, SLC44A2, SLC4A7, SLC6A1, SLC6A15, SLC6A19, SLC9D1, SMARCA2, SMIM1, SMPD4, SNAI2, SNCB, SNRNP200, SNRPA1, SPI1, SPSB2, SRSF2, STRAP, STX1B, STXBP1, SULF2, SUSD4, SYT11, TAGAP, TAGLN, TARDBP, TBC1D1, TBC1D20, TCF12, TCOF1, TDRD6, THAP2, THAP6, TIMM22, TIPE1, TLE3, TM9SF3, TMCC3, TMEM163, TMEM184B, TMEM231, TMX4, TNFAIP8, TNFRSF25, TNN, TOLLIP, TPX2, TRAPPC2L, TRIB1, TRIM2, TRIM44, TRUB2, TTC22, TTC3, TTC9B, TTYH2, TXNL4B, UBE2G1, UBE2J2, UBL3, UCK2, UFD1, UPK3B, UQCC1, URB1, USP12, USP21, USP22, VIPR1, VMA21, VPS18, VPS26A, WDR45, WDR45B, WWP2, YWHAB, ZDHHC9, ZFP36L1, ZMAT4, ZMIZ2, ZMYND8, ZNF148, ZNF174, ZNF304, ZNF34, ZNF341, ZNF362, ZNF644, ZNF7, ZSWIM1

Column: pone.0249406.s001.xlsx-2284e-Unnamed_1
Genes (231): ABCF3, ACSL5, ACVR2A, AGFG1, AGK, AJUBA, AMIGO1, ANGPT2, ANXA11, AP3S2, APLNR, ARL1, ATG4A, ATG9A, ATXN7L3, AURKB, BAIAP2, BPNT2, C9, CALHM4, CAPN5, CARD6, CAVIN1, CBLN2, CBLN4, CCDC102A, CCDC120, CCDC86, CD58, CDC40, CDC42BPG, CDV3, CENPI, CENPN, CHD4, CIRBP, CISH, CITED4, CLCN7, CMPK2, CMTM4, CNKSR3, COL8A1, COMMD4, CPEB3, CRP, CSNK1D, CSNK1G1, CSNK1G3, CSNK2A2, CSTF1, CTSB, CXCL14, CXXC1, CYB561, DDX6, DERA, DHDDS, DHX15, DLX1, DNAJB6, DNAJC16, DNMBP, DPH6, DZIP1, EDN2, EFNA1, EGR1, EIF4A3, ERRFI1, EXOC6, FABP4, FAM13A, FBP2, FBXL15, FBXO36, FERMT2, FGF2, FILIP1, FITM2, FKRP, FNTB, FYN, FZD7, GALNT1, GDF10, GFER, GMCL1, GNA15, GNG4, GPAM, GPR17, GPR65, GPR85, H2BC15, H2BC3, HADHA, HEPACAM, HNRNPU, HOXA5, HPRT1, IDH3B, IFT54, IGF2BP3, IGSF11, INPPL1, INSIG1, INVS, JDP2, KCNJ15, KIF3C, KLC1, KNG1, KNOP1, LARS2, LAT, LHFPL2, LHFPL4, LHX3, LHX5, LIN7C, LNP1, LRRC20, MAK16, MAL2, MAMSTR, MAPK8IP2, MBD3L1, MDM2, MESD, MGAT5B, MID1, MSH3, MTHFSD, MVD, MYO10, NCK1, NCOA4, NCSTN, NOP14, NR1D1, NR1I2, NR2C1, NR2C2AP, NSMCE3, NSUN3, NUDT5, NUDT7, OTUB2, PALM2AKAP2, PDCL, PDE1A, PDE7B, PDF, PDGFD, PGGHG, PGM2, PHC2, PHF2, POGZ, POLE3, PPP2R5A, PRRT1, PSME4, PTPN9, PYROXD1, RAB2A, RASGEF1C, RAVER2, RBM34, RHOB, RHOD, RNF186, RNF187, RNF20, RNFT1, RPRM, RPS6KA2, RUNX1T1, SATB1, SBDS, SEMA6D, SERTAD4, SETMAR, SFN, SFRP1, SFRP2, SH2D4B, SLAMF1, SLC25A12, SLC2A1, SLC30A2, SLC38A2, SLC38A9, SLC39A13, SNW1, SNX18, SPRY1, SRSF2, SSBP3, SUPT6H, SUPT7L, SUSD2, SYNGR2, SYNRG, TAF9B, TAPBPL, TBC1D20, TBCD, TC2N, TCAF2, TCHP, TECTB, TMBIM6, TMC4, TMEM278, TMEM70, TMEM81, TMOD2, TNRC6A, TNRC6C, TTK, TTLL11, UNC45B, USO1, UTP15, UTP20, WARS1, ZDHHC17, ZMYND8, ZNF677
